Paper: PMC10521402
Source: Rummagene, which extracts columns of genes from supplementary tables. Genes are given as human symbols even where the study used another organism, and not in the table's order.

Column: 13072_2023_509_MOESM1_ESM.docx-1-Gene_name
Caption: patients’ clinical records. Demographics of patients and healthy volunteers are shown in Additional file **1**  Additional file 1: Table S1. Demographics of CRC patients vs. Healthy controls. Table S2. Differentially crotonylated proteins of CRC patients and healthy controls. Fig S1. H2BK12 is the main site of increased crotonylation of histones. The crotonylation levels of H2BK12 in CRC patients and healthy controls (n = 40) measured by western blotting. Anti-histone H3 antibody was used as the loading control. C: CRC patients; H: healthy controls
Genes (64): ACADM, ACOT1, ACTC1, AGR2, AHNAK, ALDH1A1, ANXA6, ASPN, ATP5F1C, ATP5MG, ATP6V1E1, B2M, BIN1, BYSL, CALD1, CALM3, CAPN1, CAST, CAVIN3, CBR1, CKMT1A, COL6A3, CTTN, DMD, DYNC1H1, EHD1, EZR, FGA, FLNA, GBP2, GPI, H2BC13, HNRNPAB, HNRNPDL, HSPA2, HSPA8, HSPA9, HSPD1, IMPDH2, INA, JCHAIN, LRRC1, MYH11, NARS1, NDUFB6, NIPSNAP1, PDIA3, PDLIM4, PLA2G2A, PPA1, PRELP, PRKACA, PSMD7, PTBP1, RAN, RPL11, RPL12, RPN1, RPS3A, SDCBP, SERBP1, STMN1, UBE2N, XRCC6
